Paper: PMC4607001
Gene lists read by software from the paper's tables and supplementary files (Rummagene). Names were converted to human gene symbols, whatever the organism studied; row order is not kept.

Column: 12936_2015_930_MOESM3_ESM.xlsx-Mild_malaria-Unnamed_1
Genes (6): IL17A IL7 GPT IL4 IL2 IL6

Column: 12936_2015_930_MOESM2_ESM.xlsx-Mild_malaria-Mild_malaria
Genes (12): CCL2 CCL4 IL4 TNF IL7 IL6 IL13 IL5 IL17A IL10 CSF2 IL2

Column: 12936_2015_930_MOESM2_ESM.xlsx-Mild_malaria-Unnamed_1
Genes (12): TNF IL4 IL2 IL13 CCL2 IL10 IL5 IL7 IL17A CSF3 IL6 CSF2

Column: 12936_2015_930_MOESM2_ESM.xlsx-Hyperbilirubinemia-Hyperbilirubinemia
Genes (9): IL4 IL17A CCL4 TNF IL5 IL10 CCL2 IL6 IL13

Column: 12936_2015_930_MOESM2_ESM.xlsx-Hyperbilirubinemia-Unnamed_1
Genes (9): IL10 IL6 CSF3 IL5 IL2 IL4 IL17A CSF2 IL7

Column: 12936_2015_930_MOESM2_ESM.xlsx-Severe_malaria-Unnamed_1
Genes (11): IL6 IL2 CSF3 CSF2 IL7 IL4 CCL2 IL5 CCL4 IL10 TNF
